Paper: PMC6879024
Source: Rummagene, which extracts columns of genes from supplementary tables. Genes are given as human symbols even where the study used another organism, and not in the table's order.

Column: jocmr-11-745.nxml--Gene_symbol
Caption: **Table 6**  The 20 Most Highly Regulated Transcripts in Atrophied Post-Menopausal Introitus Relative to Normal Premenopausal TissuePost-M vs. Pre-MRPTNPLA2G4DLCE3DGREB1ALOX12LCE3ECRISP3CYP2B7PPGRGJB2PPP1R12BPDLIM3VCAM1MGPHAS3ADH1BRCAN2IGF2FILIP1LKRT17
Genes (9): COL1A1, COL3A1, DPT, LOX, COL5A2, COL1A2, PLOD3, LUM, SFRP2

Column: jocmr-11-745.nxml--Gene_name
Genes (20): FILIP1L, LCE3E, ADH1B, GJB2, MGP, PDLIM3, PPP1R12B, LCE3D, VCAM1, IGF2, GREB1, PGR, RPTN, HAS3, CYP2B6, CRISP3, RCAN2, PLA2G4D, KRT17, ALOX12
